Paper: PMC6795705
Gene lists read by software from the paper's tables and supplementary files (Rummagene). Names were converted to human gene symbols, whatever the organism studied; row order is not kept.

Column: fimmu-10-02402.nxml--Gene
Caption: software (both National Center for Biotechnology Information, USA). All primers used are listed in **Table 3**  Primers used for qPCR analysesTNFAIL2IL4IL6IL10IFNGTBETGATA3HPRT1
Genes (9): GATA3, HPRT1, IFNG, IL10, IL2, IL4, IL6, TBX21, TNF
